Source: Rummagene, which extracts columns of genes from supplementary tables. Genes are given as human symbols even where the study used another organism, and not in the table's order.

Genes (58): AGT, AKT1, BCL2, BMP7, CCL11, CCL2, CCL3, COL1A2, CXCR4, EDN1, ENG, GREM1, HGF, IFNG, IL10, IL1A, IL1B, ILK, INHBE, ITGA3, ITGB1, ITGB5, ITGB8, JUN, LTBP1, MMP1, MMP13, MMP3, MMP9, MYC, NFKB1, PDGFA, PLAT, PLAU, PLG, SERPINA1, SERPINE1, SMAD2, SMAD3, SMAD4, SMAD6, SMAD7, SNAI1, SP1, STAT1, STAT6, TGFB2, TGFB3, TGFBR1, TGFBR2, TGIF1, THBS1, THBS2, TIMP1, TIMP2, TIMP4, TNF, VEGFA
Column: ct9-10-e00082-s001.docx-1-AvsN
Caption: SUPPLEMENTARY MATERIAL

Genes (58): ACTA2, AGT, AKT1, BCL2, CAV1, CCL3, CCR2, CEBPB, COL1A2, COL3A1, EDN1, EGF, ENG, FASLG, GREM1, IFNG, IL10, IL1A, IL1B, IL5, ILK, ITGA2, ITGA3, ITGB1, ITGB5, ITGB6, ITGB8, JUN, LTBP1, MMP1, MMP14, MMP3, MMP9, MYC, NFKB1, PDGFA, PLAT, PLAU, SERPINE1, SMAD2, SMAD4, SMAD6, SMAD7, SNAI1, STAT1, STAT6, TGFB1, TGFB2, TGFBR1, TGFBR2, TGIF1, THBS1, THBS2, TIMP1, TIMP2, TIMP3, TIMP4, TNF
Column: ct9-10-e00082-s001.docx-1-AvsR
Caption: SUPPLEMENTARY MATERIAL

Genes (42): ACTA2, AGT, AKT1, BCL2, BMP7, CAV1, CCL2, COL3A1, CXCR4, EDN1, GREM1, HGF, IL10, IL1B, ILK, INHBE, ITGA3, ITGB5, ITGB6, JUN, LOX, MMP1, MMP3, NFKB1, PDGFA, PLAT, PLAU, PLG, SERPINE1, SMAD2, SMAD3, SMAD4, SMAD6, SMAD7, SNAI1, SP1, TGIF1, THBS2, TIMP1, TIMP3, TNF, VEGFA
Column: ct9-10-e00082-s001.docx-1-RvsN
Caption: SUPPLEMENTARY MATERIAL

Paper: PMC6884345
